Paper: PMC5670244 (part 11 of 24)
Source: Rummagene, which extracts columns of genes from supplementary tables. Genes are given as human symbols even where the study used another organism, and not in the table's order.

Column: 41598_2017_15221_MOESM6_ESM.xlsx-GlattOut-Unnamed_81
Caption: The constructed network contained 21**5**  Supplementary Table 5
Genes (899): ZFAND3 RORA CPD SRSF11 TMCC3 ENOPH1 GEMIN6 HSPA9 TRIM39 KDM6B RPL4 WWP2 RAF1 RIC8B TRIM28 SMARCD3 XRCC3 RPS13 STAM2 TOPORS TSHZ1 ZGRF1 GRB2 RNF24 RPL6 RETREG2 RAB32 CCAR2 USP38 STAT3 MYL12B ZDHHC4 TAOK2 PRKCD SDR42E1 GTF3C3 MLF2 SET SNX22 ZBTB41 MBNL3 TMEM161B PLPP5 GAB2 PHF12 CXCL16 TRA2B DHX8 RPL23A HECA CREB5 SMURF2 GPSM3 COG2 MAP3K4 MPEG1 SINHCAF HBP1 SSR3 RAB11FIP5 TBC1D10B WDR75 CUTA PIK3CD UBR5 CYRIB UPF2 ZNF510 GLT1D1 DNAJB6 XRN2 MKNK2 CD58 MCCC2 SPOPL GPR18 TIMP2 FAHD2A CHUK H2AZ1 TLR2 MIOS RAB1A ZNF780B GPR160 ZNF326 CMTM1 ZNF331 GOSR2 NRBF2 VASP TARP CMIP TMEM192 KAT6B PPP3CC MARK2 TBL3 PAK2 MTMR10 SLC10A3 YIPF4 SMG7 RPL37A TRAF5 CARNMT1 EXOSC9 RPGRIP1 RCOR1 KMT2E IL17RA RAB1B RPS23 HLA-E RNF130 PHTF2 MRPL9 GDI1 RTTN NPR2 SHISAL2A TCERG1 SRSF2 MSL1 GIMAP6 IFT140 MORC3 PCMTD1 RAP2C HHEX SOS2 TBC1D22A VPS4B TMEM115 ELP1 MKLN1 TBL1X KLHL21 HGH1 DPEP2 ZFP36 TRIP12 KDM6A TMEM120A ZNF517 ZNF592 CPEB4 COPE CSNK1G2 DAZAP2 DNAJC2 PGK1 FMNL1 FUT7 ZNF32 ESYT1 TECR JMJD1C RGS14 NADSYN1 RSF1 RGS19 FAM20B SPG21 ROBO3 TRNT1 WARS2 SMC3 MYO1F XPO4 RASA3 SMG9 STAU1 TMEM59 ZWILCH NARS1 MCU COPS7B FLII ZBTB5 ELP3 HECW2 S1PR1 UNC93B1 IMPDH1 PHC2 YIF1B GOT1 PDHX GTF2H4 PAIP2 RXRA ELAC2 WBP2 ZFTRAF1 PAQR6 RNF220 RANBP6 RAB21 PPP1R16B CDC16 MAP3K3 MYO9B RASGRP4 TMCO1 ERMARD UHMK1 PIBF1 MAPKAPK5 PIGX REPS2 NOL8 MATR3 TGFB1 USP9Y NEDD9 MED24 IDS DDHD1 TSEN34 STK40 RAB5C RAB2A CCDC125 MEGF9 NUP37 HMGCR TOR1AIP1 SP1 DDX18 PYGL SCPEP1 POLR1F POFUT2 NR2C2AP SOCS4 PROK2 SMURF1 PPP3R1 TREM1 MRM3 CNBP SMPD4 TSG101 MDH1 UNC13D TK2 PLXNC1 TECPR2 RNF146 YPEL3 PTCD3 KCMF1 ZFP3 NADK CEACAM4 DROSHA ITGB3BP CEACAM3 UTP20 EIF2B5 MINPP1 SLAIN2 RIT1 STXBP2 USF2 FARS2 RAB8B RPS6KA2 PSMB2 RECQL MTR SIK3 RAC1 CTPS2 PPP1R15B METRNL USP4 NPM1 NAA38 CNTRL MED10 ZNF507 PI4K2B KXD1 TM6SF1 MDC1 CFAP58 TPRG1L HNRNPA1 PURB DENND2D ELP4 FRAT1 ST6GAL1 DBR1 LETM1 USP11 SLC25A34 RRP1 MKNK1 CLEC4D KDM3B WDR5B NF2 P2RY13 CFAP70 P4HTM TMEM68 MYH11 TRUB2 KDM4B CCNJL GDAP1 UBE2W NOL11 MCTP2 DNM2 WDPCP NTHL1 RPL39 SGK1 ETAA1 PRPF39 ZNF680 SORL1 XRCC4 MDM2 ZMAT5 RBM23 MFSD8 PPP1R9B TRAP1 PELI2 MSI2 RAB3D UBAP2L CDK8 MED31 RBL1 ZCCHC10 RABEP2 RBMS1 CEP63 SVIL PKN2 MTA1 ZNF652 SRA1 TLR1 PPM1B STRADA PLEKHG1 SHPRH NUAK2 SDCBP FBXO31 OSBPL11 CXCR2 RPF1 GNAI3 DOCK10 PATL1 ZNF706 SKIL MED13L TRPM6 SPI1 WAC OS9 RALB GTF3A PADI2 RPL5 SLC25A36 JKAMP RPL18 SLC12A6 NFIL3 SELENOI PDSS2 MON1B RASGRF2 NCOA1 UBE2R2 HADH MCCC1 LAMP2 PLIN2 CCAR1 HEMK1 N4BP1 SIGLEC9 FAM53C TET2 UBAP1 TNFRSF10C TSNAX PAN3 RGS10 TNFRSF1A NQO2 THRAP3 PIP4P2 FNDC3B UFL1 UBXN6 THAP2 PPP1CA WEE1 EXOSC8 H4C14 YOD1 TSPAN17 STAT6 MTA2 H3-3B XPO6 SDAD1 SURF2 KIF20B TBC1D10C KIAA1586 NARF LTB4R OAZ2 BIN3 COP1 GPALPP1 RPL22 LRRCC1 PPP3CA DHX34 SNRPD2 SUPT16H TMEM43 CWC25 RPS4X PDCD10 MAP2K3 EVI2A DDX24 DPH2 EXOC3 HTRA2 SRP68 ZNF566 LPIN1 TCEA1 ELL SLC25A32 MRPL20 PDK2 NFAM1 ZRANB2 HNRNPK NUFIP1 PDLIM7 SKAP1 POLR1C CTDSP2 SKI ZNF540 HELQ UBE2B PRKACB RASGRP1 PBX2 VPS52 EIF4A2 UBXN2B USP13 GNAI2 TRIM44 LYN SYF2 VAMP3 BTNL8 RBM22 GATA3 TBC1D32 DZIP3 PDZD8 RAD23A SRSF1 ZNF106 PPA2 PUS1 GPATCH4 TAF9 RNF10 RPS12 ZNF512B SND1 FTL RNASEH1 STAT5B GREB1 GNAQ ZNF267 PREX1 TBXAS1 MYH9 MTFMT NECAB2 WDR4 IL1R1 SSRP1 MSL2 DCTD CEBPD HSF2 PAFAH1B3 SNRPD1 NXT2 RHOG EIF2AK3 CSF3R NDEL1 TXN ULK1 PAIP1 CD82 PANK3 IVD RNF149 NR1D1 USP48 HIBADH TFE3 IFNAR1 DNAJC16 ZNF808 VSIR VTA1 WWOX GRINA MFSD1 OTX1 PLIN3 R3HDM1 DYRK2 RPL30 SPEF2 TRAPPC9 RPL31 TBC1D30 VAMP8 UROD TRAK2 THOC1 EVL PILRA COX18 TBC1D4 PSMD10 CREBBP RAD23B RABL2B TMEM143 MYLK3 MLLT1 WDR26 TNRC6C NAA25 PACS1 LMO7 ZNF529 RBBP7 RBM47 MAEA KCNA3 PRR5L USP32 THOC5 TMEM127 RRP15 PTPN4 TM9SF2 MRPL16 KDM7A TSC22D4 R3HDM4 CNPY3 GOPC IFRD1 PIGU SF3A3 NDUFAF1 SLC9A8 MSH2 RBPJ LIG4 GIMAP1 C18orf32 EGLN1 RPS20 HEATR1 TRAF7 PIGP HPS4 RPS2 SP3 PFKFB4 RPL18A PPHLN1 ZNF827 COPS8 TLE4 NOTCH2 TJAP1 TOM1L2 SLC25A44 CTSS PECAM1 OGFR PIK3R5 MRPL36 SACS SCML4 SUSD6 NSMCE3 PXN COX10 TXNDC16 LSM11 REM2 ENTPD5 RPS27A RPL11 TRPV2 ZSWIM6 SMNDC1 GCC1 SIDT1 PRRC2A MTF1 SCMH1 PPP1R15A CCT2 ME2 POLG2 METAP2 EPHA4 PDE4B CAB39 JAK2 TTC27 R3HDM2 NIN NUMB TMEM140 UQCRB ERCC5 ZNF530 ERCC1 TUBB DEDD2 TNRC18 UPF1 PSMD14 SPATA2L ZC3H6 PACS2 PSMD13 DHRS12 MAPK1 ZSCAN29 RNF19B ZNF568 RAB27A RPS27 PBX4 ZNF746 CDK5RAP1 XPR1 OSBPL2 NUP58 RAB5B TKT LAMTOR1 ZMYND11 KLF12 VPS13A RAB11B LMBRD1 TALDO1 CFLAR PIK3CB SAMD8 ROCK1 MPI ZDHHC9 METTL13 MAMDC4 DNAJB12 NUDCD2 XRCC6 TBC1D20 FCHO2 TNFRSF25 PPM1A NOP14 ZFYVE16 PAPOLG PPP1R3B PYHIN1 URM1 TLR8 NBR1 PRMT1 DDB1 SBDS DDHD2 PEX11B SLC43A2 LRP10 SLC4A4 GNA13 ZNF644 RPL9 PDPK1 MAP1LC3B FNTA MAST3 RAB7A FGD4 FAM114A1 PGM3 FOXO3 DNAAF2 CEP85L GCA SH3BP5L NOP56 NFE2 DTWD2 FUBP1 IFT46 LEO1 KIAA0232 MAGEH1 EIF4EBP2 WDFY4 DRAM1 SMYD5 MTAP EID1 SRSF10 THAP11 ILF2 HARS1 PEAK3 U2SURP RPSA ZNF148 LST1 DENND3 HDAC4 SDHB SEL1L3 SEC23IP FPR1 PSMG3 GTPBP8 RHOB MAP2K4 WAS TADA2B CHMP1B TNNI2 NUBPL VMP1 YIPF6 DNAJC19 FOXO4 EXOSC1 UNC119 ZFYVE21 NCF2 PPP2R3C NLRC3 SLC38A1 ZC3H15 MTMR3 OXCT1 KIF13A SMAD3 RUFY2 OPTN EIF4B FKBP9 FRA10AC1 IRAG1 MKRN1 SEPSECS ZNF383 YIF1A OTUB1 RBM41 ZNF146 NCOA2 VNN1 RPL7 GALNT7 PACSIN2 GIPC1 SH3KBP1 ZNF467 OGA MXD1 PINK1 SUMF1 RPL3 GCLC CSTF2 SLC6A6 PMPCB RNF185 UBR2 UBA1 SRI MOB3A ATOSB TCEAL8 IBTK MTRR PPIE SERPINH1 UTP15 TMEM223 TYK2 CERT1 PMF1 SF3B5 TPD52L2 PRKCQ DYNC1LI2 SBNO2 SPAST YIPF3 TNS1 CRK NOP58 RIOK3 LSM7 TXNL4B ELF2 SHOC2 FCAR FAM76A RTN3 SNU13 TIGIT MAP4K4 NAA60 GPX7 DDX27 MRPS30 CTBS RPS4Y1 TFAP4 PRCP TMX4 IL6R SCYL2 CBX1 NUP35 FLOT1 MYO5A PPP1R21 HCLS1 RARA SLA PHKA2 TLE3 RB1CC1 EXOC8 WIPF2 CARMIL2 JPT1 LANCL1 PCYOX1L RALGDS SMPDL3A PASK ZNF511 DOLPP1 JUNB MED12 SLC4A7 RASSF2 RBM7 NSUN3 UGP2 MCM3 RASSF3 NOP2 NUP153

Column: 41598_2017_15221_MOESM6_ESM.xlsx-GlattOut-Unnamed_83
Caption: The constructed network contained 21**5**  Supplementary Table 5
Genes (845): MEX3C ZNF426 NUP188 SUPT4H1 ILKAP MRPL15 NUDCD3 RFX5 PDZD11 NXT2 FAM20B FYN MTA2 S100P SCMH1 TBC1D10B TARS1 SLFN13 THAP12 ELAC1 UBL5 LBH IARS2 PLOD1 FKBP1A FNIP1 LYN ZNF184 SETDB2 TLE3 PTPRK PLEKHA1 STK25 RORA PRPF39 PES1 MRPL17 DYSF GIMAP6 MAP1LC3B2 LIN9 USP10 URM1 SSBP3 RPL9 OSBPL9 SHQ1 EDEM3 NOC3L PINK1 CCDC9 DHRS7B KRR1 MCM3 ZNF649 USP9Y PTP4A3 NMNAT1 TMEM64 COX11 RRP1B FAM8A1 NIT2 UBA1 CTBP2 INVS RXRA PELI1 RASGRP1 MRPL57 ZDHHC18 ZNF689 RAP2C SUSD6 USP32 TALDO1 DDX24 PGAP6 TRPS1 ZCCHC10 PYGL MAP3K2 CDC23 CHIC2 HADH PAQR8 HEATR1 CFLAR KIDINS220 RANBP6 ZNF570 NRBF2 IP6K1 TP53RK CMTR2 PIEZO1 PA2G4 NOP58 TLR1 LMBRD1 CPLANE1 PPP6C VEZF1 SLC33A1 SMARCAL1 NR1D1 MYO9B CREBBP MXD1 INPP5A ZNF707 MCOLN1 GGT7 ZNF831 TERF1 RPS6KA1 SH3BP5L SLC12A6 PLXDC2 STAG2 FBXO21 ZNF267 RGS19 WDFY3 COQ10A NRAS IL18RAP VCP PPP1R12A RC3H1 TMEM167A ZC3H8 NFATC2 PIGW GNB2 NBR1 MS4A6A TTC16 MFN1 SPOPL PHC3 ITPRIP MGAM ZNF568 SHOC2 CXCL1 YTHDF3 PTCD3 FUBP1 FAM169A CHST15 POLR1C PTBP3 UBE2W SLC8A1 UBE2B RNF125 SRSF8 ZNF318 LAMP1 LAMP2 TAX1BP1 SLC25A19 KIAA0825 FTSJ1 HGS SNX10 RPL22 MRPL1 METTL2A RNF139 SIGLEC8 WAC SALL2 PMS2 MIF RBPJ SNRPA OAZ2 CDKAL1 INTS4 JAK1 RHBDD1 PRKCH PTAFR NDUFB8 TSPO CORO1A NT5C2 NAT10 VPS33B FAM53C RRM2B EVI5 HIPK3 TMEM229B TMEM150B PFDN5 ETS2 TNFAIP6 NBEAL2 NSUN7 RABL3 ULK1 XPO6 EOLA2 RPL36A MAGED2 PELI2 TLR4 MDH1 NUCLEOLIN TSNAX RPS6 WDR75 MTCP1 UBN1 NOM1 FBRS KLF12 ZER1 LRRC40 YIPF1 S1PR1 POLR2M GBA1 JRK TUBA1A CDK19 RNMT SBDS PCNX2 GIT2 DNAJC2 TGFB1 OSBPL2 UTP11 RPL23A TMED10 HBP1 NDEL1 USF2 ZHX2 ZBTB42 ELP1 CD81 RASGRP4 MTREX PTPN22 STK11 IDH2 RPS29 SRSF11 TRAF7 NIPBL GORAB SUPT7L RAD23A SCAP USP16 ELF2 ZNF280D STX3 UQCRC1 FAN1 KPNA4 IFRD1 FRAT1 MAPKAPK2 XRN2 CSTF3 DDX28 MON1B CAND1 IFNGR2 SPATA2L HDAC7 NFAM1 MEFV RGMB CANT1 SEC14L4 PPP1R3B RBMS2 RAD50 RSRC2 LSG1 QTRT1 MTMR11 SYNGR2 UHRF2 ELP4 ZBTB6 PHC2 NUP50 HIRIP3 USHBP1 HCK RBM19 MTAP CCDC14 WDR27 TM9SF2 GEMIN6 TXNDC9 WDR26 WDTC1 SLC25A25 PPP6R2 RFC1 STX6 PIP4K2B KMT5A ZNF84 STAT5B MAML3 PIK3CD TSEN15 PDE6B ZFP28 PSMD13 MSL1 MIS18A NONO TFE3 ZNF354A MAP2K4 NUP54 TNFRSF25 PTP4A1 TMEM127 PTPN6 PLIN3 RANBP1 GAB1 MCM8 IL17RA USP54 NOP53 HAUS4 HCFC2 PPP4C KCMF1 CTDNEP1 EXOSC2 KDM1B UNC119 EXOSC10 TMEM68 ZBTB34 ZNF746 MRPS18B PPP1CA IMPDH1 TMEM71 NADK UBXN8 CAPZA1 KAT2A MXD4 TRUB1 UBA2 SELL UBE2V2 FAM177A1 HK3 RPL18A SLC43A2 TOMM70 VASP STRN4 PCNX3 MAGOHB MIS12 KMT2C TRIT1 NOL9 WIPF2 REPS2 PARP8 KLF2 DROSHA TRMT1 UBE2M TMEM156 RAB22A GSS ZNF20 RNF19B RAB2B SSR4 PNRC1 LTBR OGFR PDK2 SLC67A1 BPNT1 WDCP SOS2 MINDY1 ZNF644 ZNF594 DDX3X DPH2 EXOC2 CPAP ZNF146 RGL2 NFIL3 ITK XRCC1 PAN2 TAF7 RPS28 ROCK1 MBOAT7 ZNF419 NECAB2 SERINC2 TSEN34 PIBF1 SLC26A8 TRAPPC8 PADI2 PLEKHM1 LRCH4 GAB2 CROT PATZ1 SEMA4C STAT6 CRTC2 UBXN7 PDK3 HACE1 TMEM186 VPS28 UNC13D SNX25 FTL WAS SSBP1 SOWAHD RHOA MTMR3 GDF11 SACS GRAMD1C TRNT1 IGF2R DCAF12 RBM5 TTC14 TMEM168 ZBTB7B USP36 STAP1 BLTP3B IMMT RNF130 SLAMF6 KMT2E RNF220 SPTAN1 PCGF6 IFNGR1 TDP1 TBX21 TSG101 RABEP1 TOX LYST PSMG2 SMARCD1 NRIP1 SLC31A2 ZFYVE16 SEC24A GIPC1 CYRIA UBR2 MOB1A TMCC3 UBQLN2 SRSF4 OAT ITPKC CSNK1D TSC22D4 RBM26 ADGRE3 ZZZ3 TNFRSF10C TIMCC SLC9A8 TCERG1 HERPUD1 PPIE TRAK2 STAU1 TNNI2 PRKACB PRKAR1A SMC5 PFKM PHF3 SPG11 ZNF93 RPL31 RAD21 UBE2R2 CYP2R1 EPS15L1 NCOA2 RBM42 IFRD2 SLC7A6 SDAD1 YDJC TAF5L PAOX RNF149 NAE1 PXN PIP4P2 FASTKD2 PSEN1 ZNF34 CPT1C DOK3 RALBP1 RAF1 DET1 H3-3B RPL6 GPSM3 TMEM97 RAB3D ERG28 WHAMM RAB7A SF3B3 GLT1D1 PLEKHG2 ELAC2 SLC1A5 TOR1B SCRN1 MRPS7 UPF1 ME2 DENND10 TNFRSF1A NIPSNAP1 ZNF486 TUBB4B PLCG2 MLKL NUP35 RGS14 UBXN2B GNG10 SIRPB1 DLG1 TYMP MRPS35 RUVBL1 SMARCE1 GPN1 GRB2 PRMT7 RAPGEF6 HMGN3 ILF3 STAMBP S100A9 CCNDBP1 RPL35 PRKCD PRRC2A RASSF2 UBAP1 UBAP2 MACO1 RCOR1 CMTM6 PIP4P1 ZC3H11A ZNF691 ROBO3 LSM7 RHOG WDR43 UXT RSKR EXOC8 SINHCAF PHF12 GLUL TMEM38A RPL36 ZBED5 MAPK13 RASSF3 ZNF512B XPO4 DAPK3 TKT RPS12 NDUFB3 NSUN2 RAB32 RP2 CTU2 FAR1 GSPT2 PGK1 CILK1 TPD52L2 TPP2 EXOSC9 ZNF444 EGLN2 RPS14 CTBS RCE1 ZNF672 SERPINB8 TTF1 FLOT2 NUP98 YPEL3 DIPK1A CTSO ENTPD1 STK39 OSER1 METAP2 GTPBP4 EIF5B REPS1 TMEM201 COIL SEMA4B DENND5A MKNK1 FBXO11 NUMB DPH3 USP19 CMIP GIMAP7 EDEM2 PSMC1 COX10 PECAM1 SDCBP METTL5 ITGB2 SIPA1L2 GPAM FMNL1 RNF13 RER1 RPL13A PPP4R3B DPEP2 HYCC2 NIPAL3 CYB5R4 RPL32 C18orf32 RPL19 NIF3L1 PAK2 SH3KBP1 NUP210 EIF4A2 TC2N TMEM140 PNPLA8 DIP2B SLC9A1 SERBP1 RYK MNDA PHF6 NCF4 HNRNPH2 NR2C1 ERF NFATC2IP PHF14 ZBED4 SPN CLIC1 RBM17 RPS4Y1 ZFP36L1 RAB21 PHF20L1 PRKACA PREX1 SLC25A15 GEMIN4 KDM2B SSRP1 TXN MECR KIAA0232 SVIP RAB5B NECAB3 WWP2 MLF2 SNU13 UTP15 DUSP22 MTHFS RPS4X CIRSR RPS27 TUBE1 ZNF586 RPL5 IER3IP1 R3HDM4 REXO2 RBM23 TCEA3 CARMIL2 PRSS23 ZNF607 SBNO2 HNRNPDL EXOSC7 DYNC2H1 YPEL5 RPS27A DEDD MARS2 MAP3K3 USP4 CASD1 CXCR1 ETAA1 ZXDB DIMT1 SP3 RETREG3 MAP3K12 TCEA1 GAPVD1 RMND1 SLC24A1 CHIC1 GPHRA TBC1D22A RPL7 KLHL21 SLC6A6 MRPS15 DCAF13 ZNF124 EPRS1 SRSF10 SPI1 PDCD10 NCOA1 NARF SLC2A1 FRAT2 VTA1 CERT1 HCLS1 SH3BP2 RNF24 SLAMF1 MOB3A PDAP1 ZNF250 ST3GAL6 G6PD FUNDC2 NSMAF SREK1IP1 CDA LDAH SLC19A1 NDUFV1 SAMD4B ZBTB1 TNPO1 MBOAT1 SIRPB2 RIT1 KDM6A SLMAP METTL18 PGAP3 KDM6B TIMP2 VPS4B MEGF9 NAA25 HIVEP1 C5AR1 DDX47 TMLHE OS9 TOMM34 NOL6 TPM1 COP1 LMAN1 PPP4R1 STXBP2 POP1 ZFAND3 ERCC5 DOCK5 PEF1 TMEM167B GPCPD1 NFE2 RPP38 CEACAM3 SIRPA FAM131A CEACAM4 NIN MLLT3 NCF2 MED13L RPL38 RAB11FIP1 PRICKLE1 EID1 TAF3 RBMX PLBD1 DEF8 BUD23 STX5 TREM1

Column: 41598_2017_15221_MOESM6_ESM.xlsx-GlattOut-Unnamed_85
Caption: The constructed network contained 21**5**  Supplementary Table 5
Genes (810): RBM23 HNRNPA1 RP2 ZNF148 TWF1 ZNF213 DNAJC19 MRS2 NDUFAF4 SCYL3 ELP4 MPHOSPH10 STARD9 IFRD1 PHF6 TREML1 RPS3A TRAF5 TIMM17B MYCL PKN2 SELL RAB33A FCGRT CYB5B IL1RN LSS RALB MAP4K4 VPS11 ZGRF1 RRP15 PREX1 SLAMF6 RRP1B USP5 CEP57 ZNF644 CDIPT CHMP1B ZNF398 KRAS POLR2K UBL7 SRP68 HPS3 PELI2 ATOSB LRRC40 RSPRY1 SLC6A6 USP15 TMPO RAB33B RHOG ZC3H18 TRNAU1AP ZNF786 YME1L1 SPOCK2 HSD17B11 RPS12 CCDC51 RER1 HSDL2 CFAP58 KPNA5 NEK7 ESF1 ZPR1 UTP25 NOD2 MSRA DYSF ZNF512B ETAA1 USP9X ZNF432 MRPL3 SLC25A38 VASP MAPKAPK2 UBB DCP2 ZNF782 POP1 CHMP2A RPS5 DAZAP2 PRKCQ SLC12A9 MYO9A CD53 PSMG3 CPPED1 SCAI PSEN1 OPA1 WNT10B MOAP1 ZNF821 ZBTB1 WDR89 GDAP2 NRBP1 SVIL MRPL58 RORA GAB1 TMBIM6 OGFOD1 UBLCP1 H3C4 MME PHC2 PSMD10 TOPORS RIN3 MKRN1 PFKL SPI1 CSPP1 POR TBC1D32 CMTM2 PPFIA1 WDR46 DGLUCY GPATCH2 GTPBP4 SIRPD LCP2 FBXO21 GLA DOK3 SH3BP5L RUVBL2 VPS45 TSHZ3 NEDD9 CHIC2 SHOC2 C1RL RPL36 RAB5C UBE3B ZNF146 CMTM6 SEC22A KIF3A QRSL1 STARD3 DENND5A RABL3 NOP16 NOP58 TOP1MT PTCD3 EIF4E3 RPL6 RASGRP4 EPRS1 TAF9 NPEPPS TRAFD1 LRRC41 PHF20L1 EVI2A ZBTB7B SMNDC1 HEATR6 RPS6 ENOPH1 GRAMD1C NSUN2 NUMB RNF121 IGSF8 RASSF2 CFP WDPCP NUS1 PTBP3 ROBO3 HIRIP3 TSEN34 G3BP1 FXN TRMT11 SBNO2 NCOA1 RAB5IF ZNF587 GORASP2 IFNGR2 DYNLT1 SLC8A1 DYRK2 ZNF217 REPS2 SLC38A1 SMC2 PHKG2 RXRA TFE3 TAX1BP1 SURF2 UPF1 WDCP RAB5A UBAP1 ERGIC1 WDFY4 ZBTB5 HNRNPAB TRIM4 SHISA5 DVL3 CEP19 NEMP2 NECAP1 NUP188 RPL30 CDK19 IAH1 DNAJC21 IFT25 PIP4P2 SLC22A4 IGF2R PAN3 CLEC2D FLI1 TEFM G6PD PPP4C ZFYVE19 SH3GL1 RPS4X CXCR1 SMARCAD1 USP32 DCTN5 GRPEL2 BRD4 RTN4IP1 USP1 TCF12 UNC13D VPS13B WDFY3 REEP4 TRAF2 RPL15 GART PRKACA FANCC HEBP2 LTV1 MKNK1 METTL16 MCPH1 ZNF22 COP1 THOC1 YARS1 FBXL13 OTUD6B PDCD11 XPO4 DRG2 ITPKC WBP2 PXN NOM1 WDR4 TESC RPL39 UBE2W MAML1 RPL35 FXR2 GCA RNF111 MAPK11 NEU1 ZER1 RAB7A RAB18 UBXN2B PCBP2 CEACAM3 SIRPA MRPS33 MEX3C UBE2H RNF169 GPR160 HHEX NDUFA5 MRTFA MXD3 DENND3 STRN4 SSRP1 RGS19 RHOQ CRTC2 PNPLA1 ZNF384 SORL1 LRFN1 HGH1 KIAA0232 KPNB1 CYP2R1 EXOC6 ZMAT1 ZNF3 NUAK2 NFATC2 TCEAL3 CCNJL TAF10 POMGNT1 SLC39A8 PPP3CC MRPS21 TNRC18 MAP3K4 TLR1 CNOT9 TRADD EXTL3 GRB2 SMYD2 GPBP1L1 TCF7 SRSF3 TTC12 PLIN2 MTMR11 RNF115 TLR4 MRPL9 SIGLEC5 PACS2 DOP1A H3-3B PHF2 XAB2 ENTPD1 RHOH MRPS28 ZNF672 IPO5 RAF1 CARMIL2 PCNX1 RPS6KA1 IFT20 R3HDM4 CYRIB PIK3R2 TNFSF10 NOLC1 PRKCB TPD52L2 KATNIP MPI VPS4B NBEAL2 TTC16 STRBP CSF3R SNX13 NCF2 STRADB IQSEC1 SRSF10 ZFAND3 RXYLT1 ELF2 GNL1 MAGEH1 GPX7 PRDM2 SPAG9 COQ10B MPHOSPH9 ZMAT5 ZNF600 PDPK1 UBE2B CDC25B KMT2E PIP4K2B RMI1 RAB21 METTL5 CCDC25 RNF149 PYGL NIPBL UNC119 INO80 ZDHHC12 DCAF15 GMFG MIMS1 IRAG1 RBM5 UBAC1 EXOSC10 NIPSNAP1 MAPKAPK5 MTMR3 TRAK1 NINJ1 STAM2 TMEM71 ZDHHC18 SELENOW NLRC3 INPPL1 FASTKD2 CAPZA2 RPLP0 CTSS PSAP CANT1 RPL18 CSF2RB NNT SCYL2 NRIP2 MARF1 CDA PDCL3 RAD21 NSMCE3 MPRIP FARS2 SSBP1 SEC11A SNX18 SLCO4C1 PPIH REXO4 PPCDC PPA1 GLIPR2 SLC39A14 EVL TREML2 ZNF267 NPC2 IL6R IQGAP1 RASSF3 TBL1X RPA2 PINX1 ZFYVE16 PHF14 MAU2 ZNF670 UBA1 RNF41 TSC22D4 STK25 PTPN6 TRIM11 PRPS1 VPS52 SCOC VMP1 ELL DENND11 CMTM1 CYP2U1 CUTA RAD54B ZNF200 PSME3 PLCG1 SEC14L1 XPR1 IP6K1 RPL19 QSOX1 MTUS1 MAPK1 SPN WAC PTDSS1 NEURL4 DCAF13 SEMA4B OAT RPS7 PPAT NCF1 MLH1 PRKX POLR1C TRAPPC12 TUBG2 HELQ MYADM RPL37A FASTKD3 PCMT1 YPEL5 RAB36 SAMD10 TNFRSF10C MGA FTSJ3 FAM162A CUL3 PSMC2 TTC27 SRPK1 RALGDS KDM6A HBP1 YTHDF3 OSBPL2 RAB1A RPSA RNF130 HAL TRAF1 PGLS POLD2 N4BP1 DCUN1D5 UQCRFS1 SGMS2 PPM1A WAPL SHQ1 PPP4R2 DICER1 GTF2B PRKD2 MAPK3 OSBPL9 RNF167 GUF1 EGLN1 CXCR2 DDX55 HRH2 FHIP2A MYO1F NQO2 IPO9 NOC3L KDM4B RPL13 RPL27A SLC19A1 RPL32 THEMIS WIPF2 KCTD21 DNTTIP1 SACS DENND10 CCNG2 PFKFB4 USP13 IL17RA SBF2 SP1 RPTOR TOMM70 ETV6 PCNX2 CYB5R4 UNG VTI1A CRK NFATC3 TNRC6A MIEN1 TMEM140 SLC41A3 GMIP SMPD3 MOB3A ZNF20 NECAB3 ZNF16 PIGK TECR KIF22 PIGY MED9 GNAI3 PTPRK NOL11 EIF2B3 PURA CAMK2G RAB35 RTN4 OSTM1 LRBA YPEL3 TMEM43 THYN1 NOB1 ZNF84 RPS27A GINS3 TMEM97 RPUSD2 UXT USP4 USP12 RAD18 SCAPER LAMP2 UFL1 UNC93B1 DGCR2 PIK3CA MXD1 OXSR1 WWP2 CNBP KIF5B MAP2K3 HDDC2 KRI1 NCOA2 TMEM161B GIMAP7 NPM1 MTX2 GNB2 HCLS1 TMEM214 MAP2K4 HSBP1 MCM3 MBD6 TBC1D14 HOXB3 MNDA GNAI2 NBR1 MRPS18B SUPT16H POLR3D ZDBF2 TPP2 NUDCD3 CCAR2 IFITM2 MRPL43 NUP160 POLR2M PROK2 EXTL2 ZNF682 THUMPD1 SNX3 MINPP1 SDCBP PTCH1 MLLT11 TRANK1 MRPS27 PDCD10 PPIF DNM2 WAS THAP11 RNF24 MRPL4 ZNF7 LILRB4 UTP20 SKAP1 UPF3B FMNL1 MAEA RPS10 ULK1 VCAN PLEKHM1 YIPF3 STX3 NADK2 RPGRIP1 TP53I3 MSN RGS2 USP9Y CPD TNFRSF1B CPNE1 SIRT7 STXBP2 RPL9 GAB2 YIPF1 IER3IP1 RAB3D RHOT2 OAZ2 PDCD5 MTIF2 KBTBD2 PRKACB LRPPRC PDLIM7 TWF2 SH3BP2 USP19 MAP3K2 TOMM20 XPO6 HLX SET EPS15L1 RNASEH2B DROSHA RARS1 TDRD9 RAD50 GCC1 PLCG2 FAM32A TBC1D22B NCF4 NUP98 SLC31A2 RFX5 TP53I13 NFIL3 ZDHHC17 NIN RPS13 PINK1 SNU13 METAP2 RPS18 RELT DNAJC2 CPSF6 STARD5 DPF2 SMARCD3 TSG101 SLC35E2B ITPRIP COQ4 CORO7 TMEM135 CNN2 RLF PACSIN2 TLE2 ITCH UBN1 GATA3 MOSPD2 GIMAP6 SLC27A1 ZNF746 TBCB TAB2 RANBP6 MSL1 STK39 ZNF831 PIGP FGD3 FTL RAPGEF2 RNF14 TRAK2 SLC43A2 PBX2 SMARCD2 SELENOI KDM3B ST6GALNAC6 INPP5K PDE6B JADE2 STAP1 IMPDH1 PLEKHO2 PRPF39 TALDO1 SECTM1 ZNF780B STUB1 TMEM116 PRMT7 PLXNC1 TMEM87A CUL2 HMG20A

Column: 41598_2017_15221_MOESM6_ESM.xlsx-GlattOut-Unnamed_87
Caption: The constructed network contained 21**5**  Supplementary Table 5
Genes (800): WAS PTEN TKT MCCC1 VIM FAM177A1 SPRY3 WDR11 SNX25 CYRIB IL1R1 RTN3 PDE12 SRGN SLC19A1 THTPA ITFG2 UBE2B DDX1 STX3 ZNF780B UTP11 ZWILCH SNX6 MRPL43 TMEM216 HPS4 TCEAL8 TASOR CAND1 RBM28 ETS1 NLRP6 GCFC2 PRKCQ MYO9B UBE2W PTGDR SCYL2 ZNF600 UBA1 SFT2D1 VPS28 SENP1 TPD52L2 SEC62 PRAM1 GFER RIC8B PLXDC2 POLD2 FBXO31 NIP7 TUBGCP2 WDPCP SLC11A1 AIRIM ZZZ3 TATDN1 LRWD1 SYTL2 PRKACB SFMBT1 RPS18 NXT2 SPOCK2 FBRS ZRANB2 TRAF2 SAMD3 UFD1 THUMPD3 MARF1 SDR42E1 MAPK1 DDIT3 TGFB1 SLC6A6 PIP4P2 ZNF383 SRSF2 SNX4 UFM1 ITPA NUCLEOLIN GDE1 AREL1 NRBF2 WDFY3 PILRA UBAC1 VGLL4 CSK OSBPL11 RAD1 CCPG1 SPNS3 PIK3AP1 DIP2B TAF3 NOC2L USP9Y MARK2 MRPS33 CUL5 TCEA1 WDR47 ZNF146 USP53 NUP98 TRNT1 TMEM150B SKA2 FPR1 USP33 DRAM1 EXOC8 FAM120A FTL EIF4A2 KRI1 RBBP4 MYD88 PEAK3 RAP1GDS1 KAT8 CPLANE1 PSEN1 VPS52 ZNF124 RASGRP4 SAMM50 YARS2 RNF166 PTBP3 RNF130 KIAA0232 RPL35 SDAD1 CDA IFFO2 OLA1 NT5C2 PRR13 RPS11 BSG NDUFA5 FBXO11 ZNF267 KIFBP FAM120AOS MX2 MAP3K20 IDS RAB7A GZMM SNX11 SULT1B1 CUL4B HSPA1A IKZF4 RAB8A PRDX2 TOPORS SLC15A3 RPL17 MRPL47 MRPS16 GLRX ROCK1 RAB36 ULK3 HSD17B11 STK16 KLHL21 ZNF709 WRN RPS6KA1 SH2B2 DGAT2 SNRPD1 QPCT ZBTB34 ITPRIP PANK4 IST1 EDEM2 PGD F11R MTHFD1 NIPBL PMPCA STARD9 URGCP RAD23B PFKFB4 WDR46 OCIAD2 CDC123 MXD1 TRAF5 PKNOX1 TELO2 MAPK14 NUP205 USP12 VRK2 MAP7D3 NDEL1 RETREG2 UBR2 NFYA PIEZO1 TCF12 MAP3K4 GRAMD1A ELL SPTBN1 NAP1L3 MRM3 FBXO21 RUFY2 S1PR1 PNP PLEKHM1 JMJD8 SLC25A32 RAD51C C5AR1 RGS2 MIDN PLRG1 ULK1 JAK1 NOLC1 SDCBP TBC1D23 USP28 CEP63 ZNF10 RPL7 HK3 PACSIN2 TMEM127 KRR1 ZNF649 PRAG1 PPA1 ZNF91 IP6K1 IGF2R JRKL SEMA4A SCFD2 DDX47 IFNGR1 S100A9 RPL4 ZNF746 MRPS14 GTPBP4 HNRNPH1 PLEKHG3 POLDIP3 NAA15 GAS7 NUP88 HNRNPDL SLC2A6 TOMM70 CXCR1 GMIP NEU1 PCIF1 ZMYM1 ZBTB24 LIMK2 FAM53C DNAJC16 HECW2 MKNK1 RIT1 HCK CMTR2 RXRA WBP4 WASF2 ZC3H4 NUMB UBIAD1 SOD2 RPL31 ZNF516 DDX18 CEP290 FCGRT USP54 CARNMT1 NCOA2 NUP210 ITSN2 TMEM204 DRC9 SF3B3 RPS29 WAC ZC3H15 MRPS27 TNFRSF10C H3-3B FCRL3 MIER1 NHSL2 PTPRA RPS27 GABARAPL1 TRIM16 KLF7 PTTG1IP TRIM13 MME PYROXD1 WIPI1 RCOR1 MYO1F XPO4 STAT6 EXOSC7 HBP1 SMARCA4 SLAIN2 PPP2R3C ZNF276 ZNF507 LY9 ZNF23 ZNF514 TMEM18 PPIF RPL3 MRPS12 RNF113A TINF2 GNB2 TRPM7 TIMM50 FAR1 MGAT1 ZNF416 SYTL1 MKRN1 RPL9 IFNGR2 PPP1R12A ZNF345 EXOSC10 RAB3D TRAM1 SMARCD1 WDR26 ZNF251 MST1 WDR43 MTX3 RPS15 TWF2 RNF26 RNF126 RANBP6 SIDT1 SUPT4H1 MRTFB RRP1B VMA21 USP32 DOCK5 SIPA1L1 CCDC66 PRPF39 ZNF22 RILPL2 LATS2 RAF1 ELAC2 EGLN2 COQ4 LAMP2 ZFP36L1 POLR1B GALNT7 CARNS1 CXXC5 MED24 SLC16A3 NAPEPLD STAM2 SNX9 DYSF RNF157 TALDO1 KDM3B OR52K2 IGF1R LRP10 YIPF3 XPR1 ZNF584 RAP1A ZNF641 SHOC2 GCA ITGAX INTS7 EIF2B1 ECI2 TAB2 SLC38A1 ZC3H13 TASP1 HACL1 RPL18A PARP4 SMPD4 EXOC2 GDF11 STOML2 RAP2C KIF27 MRPL54 WDR45 IGSF8 KIAA0753 RUVBL1 ZDBF2 SLC41A1 RAB32 DCAF1 RPL22L1 NPRL3 FMNL1 QSOX2 HMGN3 UNC93B1 PSMD14 CDK5RAP1 PAIP2 PELI1 RDH11 KIAA2013 FAM174A PIGQ SP1 DNM2 GLIPR2 SF3A3 RPL34 TOM1L2 CSF3R ZBED4 PHACTR2 PRPF31 KCMF1 PARP1 MNAT1 PGM3 FANCF STXBP3 PBX4 PREX1 COP1 GRB2 GAB2 HEATR5B TMEM59 HACL2 TENT4A PTP4A3 ELMO1 IL10RB SERPINA1 XKR9 METTL3 PPM1D FKBP9 PRKCD TNFRSF1A DNAJC24 SLC24A1 DDX19B PGK1 TOPBP1 RHOG PRKAR1A MRTO4 WDR36 PPP2R1B THUMPD2 PPP1R15A PLD1 TBC1D3 PIP4K2B POLR3A NIN NCAPD3 STXBP2 CKAP4 MBNL3 TET2 CCNJL NGDN NR2C2AP CHFR IQGAP1 LACTB H2AZ1 PHC2 PDHX UBXN4 SMC1A RPS3A PLAC8 SEC22A RAB21 USP9X CHMP1B HPCAL4 UBN1 LONP2 TUT7 TLR1 EMG1 DEDD NPEPPS TMEM14A SLC25A37 SDC2 ZER1 PTCD3 ETS2 PAM TMEM156 MRPL42 RAB5A PNRC1 SLC9A1 CSNK1A1 NCF2 PHB1 TAX1BP1 TRIM28 MARCKS RPS20 NUP188 PPIP5K1 FHDC1 TDG MAML1 MCM3 TSPAN14 NAGA VMP1 USP21 MSL1 LRRCC1 SWT1 RTN4IP1 TSEN54 KMT2E UXS1 GOSR2 HEATR6 RPS13 COQ10A TOMM20 VASP POP5 DOK3 UBXN2B NONO SRSF8 GNL2 NUP54 STRADB UNC13D N4BP1 NR2C1 PRKCH DYRK4 TFAP4 MDM2 PLB1 SWAP70 DCAF12 TLCD2 RPS4X MRPS18B CXCR2 EVL RFTN1 PINK1 RIN3 NEDD9 PKN2 MAP2K4 GSS TMEM201 HERPUD2 IFITM2 LRPPRC FBXO38 RPL38 RMND1 TXNDC12 RAB11FIP1 MLX VPREB3 WDTC1 CCAR1 KMT5B MTR PPP4R1 PXN IL1RN ESF1 SYNJ1 DOP1A SPI1 TMEM33 GIMAP1 NIT2 UBLCP1 ZFAND6 LSG1 RNF19B PEX11B RFX7 RPL18 SCAF11 GPX7 LNX2 TSC22D4 PTAFR NUCB2 PRR12 SNU13 GIT2 DUS1L TFRC NQO2 GABARAPL2 SLC12A6 RBM5 TMCC3 IRGQ TARS3 PARN HAUS4 DCAF13 MTREX WARS2 YPEL5 IL6R GDI1 SNRPG CHMP2A DCTPP1 MRPL44 OBI1 CDIPT GLT1D1 ZFAND3 CNOT9 MLKL NLRC3 SOS2 NID1 PLPP6 RPS12 SP3 TAF2 RBM22 FKBP3 CXorf38 MBOAT7 ZDHHC18 TRIM41 YTHDF3 ZNF33A CROT NFAM1 RHOA ZNF106 STX4 DCP2 GPATCH2 CUL1 UTP14A SLC35A3 NARF RPS7 GNAI2 RPL36A ZFP3 FAM114A1 TRIM58 GBA2 SH3BP5L PLCB2 MRPS9 TRIM21 NOP58 LASP1 NOM1 UBAP1 HDAC6 RP2 SHQ1 MOB3A ZFYVE16 STAT3 PECAM1 RPS8 STN1 E2F3 WBP2 FBXO25 IER3IP1 PIGL ZNF302 NR1D2 RMI1 CPEB4 TRMT1 ITGB3BP SMS ZNF573 RAB35 RPP38 TMEM41A RPAIN CHIC1 TSEN34 MKS1 RRN3 CDKAL1 GCLC KDM4B RBM41 SF3B2 ROGDI NEK7 ERCC3 EZH1 MSN MIMS1 CEACAM4 TOMM7 TNFSF10 PPM1A NUP43 DROSHA NLRP12 RNF149 TPP2 RBBP7 IRAG1 PTGS2 GIMAP7 COG2 SPAG9 TLR5 GAB1 ZNF408 RAB5C MCPH1 ICAM3 PLXNC1 SAP30BP SRGAP2 PAK2 LGALSL TFE3 RXRB TRPM2 ZNF800 MAP1LC3B2 KRABD5 WDR18 COQ10B PARP15 DET1 MLLT11 TIMCC TRAPPC12 NFYB COX10 MAST3 DEF6 PGAM1 SLC24A4

Column: 41598_2017_15221_MOESM6_ESM.xlsx-GlattOut-Unnamed_89
Caption: The constructed network contained 21**5**  Supplementary Table 5
Genes (805): DDX18 METTL18 OS9 TLR1 SRGAP3 TMCO4 RPS4X GOLGA2 IL6R SNAPC2 SAMD8 PAFAH1B2 TNFRSF8 RBPJ EGLN2 NRBF2 TMEM229B RTN3 S100A9 YWHAZ RDH11 IRF2BPL PPP2R2D UPF1 PELI2 MAP3K12 GET1 HDAC1 SMU1 ZNF266 CSNK1D H3-3B PFDN1 SSBP1 ZNF420 VAMP3 RRS1 NFAM1 PAM NADK SLCO3A1 OFD1 IP6K1 PHLPP2 ZNF512 EXOC3 TMEM97 BLTP3B CSTF2 LYRM7 LRCH3 WDR45 SHOC2 ZBED4 HBP1 FAHD2A TPP2 DEDD SELL NIPBL RPL19 SUV39H1 FMNL1 PNO1 WDR6 TMEM123 SLC2A4RG CFAP298 TMEM214 LETMD1 MTO1 LANCL1 USP35 CD46 KBTBD3 VPS13A FBXO11 PEBP1 SMC2 F11R RAC1 SAV1 ZSWIM1 DCTD TMEM41A SLC22A17 FUT7 RABGGTB POLR1C PUM3 IKBKE RPS27 TRA2B FTL UAP1 RC3H1 GIMAP6 CDC23 IFNAR1 PRPS1 VSIG1 FBXO32 THTPA SUPT16H RNF130 POLL UBP1 RAB33A SNW1 IQSEC1 DEDD2 TOR1A UBA1 RPA2 NIT1 RBM43 INO80E PPA1 WWP2 MAP2K3 SAFB2 RILPL1 MARCKS RPS14 TRAPPC5 TRAF5 PPP4R1 ZDHHC16 XPO4 ZBTB41 TGFBR3 MXD1 GMPS MINDY1 WDPCP SLAMF6 GABARAPL1 HACE1 CD93 FAABTP JAK1 CWC25 PTAFR CXCR1 LBH PITPNA SLC36A4 RPL18A ULK1 PDHB RIT1 KMT5B CXCL16 VPS26A RIN3 ZNF146 NRBP2 NIFK DDHD2 UCKL1 NAB1 EXOSC10 SSU72 METAP1 ZNF446 TRIOBP KMT2E PPP1R12A RPS15 MTMR3 USP54 GART MTFMT NSMCE3 NCF4 SPOCK2 SIRPB1 EIF2B5 SUCLA2 MAST3 SEC22C NCR3 CANT1 ZMYM4 CDC42SE1 TCEAL8 MPRIP TOMM7 IRAG2 MYO1F SRSF2 MTA1 MTAP ZNF32 MBNL3 GDE1 UBAP1 CSNK1E FBXL13 ZNF141 MRFAP1 MMACHC COX11 GORAB NRIP2 TMEM205 PHF20 CHPF2 CEACAM4 FAM162A PDPK1 NIN FGD4 CXCR4 EEFSEC TRPV2 RAB5B TTC3 HEBP2 HCK TNFSF14 ELP3 DYRK2 MIMS1 OPTN SESN2 TRAP1 CUL4A TUBA1A ST3GAL6 TLR8 CHST11 ELL KPNB1 ZNF267 KANSL2 ZBTB4 VMP1 RAB8B HLTF PYHIN1 CHD6 MBD6 EXOSC2 PLXNA3 HSPA1A STX3 RASSF3 NIP7 ZBTB7B ORAI3 DHRS7 EFHD2 SNX22 VGLL4 ZNF777 CHST15 NUDCD1 RBM47 NLRP3 NUDCD2 GPATCH2 ST6GAL1 PIBF1 RHOG FRAT1 GNB2 ETAA1 ZFP62 PAPOLG SPG11 WDR46 KDM7A DENND10 PARD6A NCOA1 TP53INP1 RIC8B ZNF860 MAP2K4 CFLAR UBR2 CSF3R RXRA PPP2R5A MCU ETS1 FLII MINPP1 PRKAR1A PTTG1IP TESK2 SLC6A8 WDR26 SOD2 ZER1 COTL1 SLC19A1 RPS6KB2 NOP14 YPEL2 MRPS12 PPP1R9B RNF185 PPP4C UBN1 CSNK1G2 XRCC1 PNMA1 UBAC1 MYO9B SKIC8 MTERF1 NIPSNAP1 YIPF3 RAB2A SAMTOR DOK3 ZBTB24 IL18RAP GMFG FBXO25 ZBTB26 TRIP12 MPZ LSM10 YEATS4 ILF2 CBFA2T2 SERINC1 SLC43A2 SLC12A6 PURB PEX26 RAB7A DCTN5 FBXO30 SRSF4 RPS12 MTX3 LIPT1 UFSP2 SLA SLC2A11 VPS41 TMCC3 MAPK3 CELSR1 RAB5C SPEF2 ZNF354A ELP4 TSEN34 MTIF2 RABEP1 PPP1R3B PTPN4 ZNF586 NUP98 RAB21 PIP4K2B HADHB KIF27 ZNF416 PSME3 YPEL3 PIP4P2 TBC1D32 NR1D1 TRPM7 ZNF562 NRAS TMEM126A TMEM59 ZNF287 ITPRIP CR1 IER3IP1 GIMAP5 MAEA SPECC1 VASP RASSF2 DNTTIP1 USP4 SERPINI1 RPL36A PXN CYB5B MTREX TAB3 ZCCHC10 SRSF8 PYGL ZNF45 SH2D1A TCEA1 RAPGEF6 RANGAP1 RPL6 RPL21 HCLS1 GMIP RPS6KA1 MIER3 MANBAL CDKAL1 ZNF486 PLEKHB2 PIGC HNRNPA1L2 SEPHS1 USPL1 RPS20 SACS LMBRD1 ZNF189 ZNF263 LAMTOR3 NFIL3 GIMAP7 VPS4B RAB3D RAF1 MKRN1 ROCK1 VSIR TNFSF10 ZNF597 RPUSD1 GPR18 FANCC GALT NPEPPS ENTPD5 NUMB XPO6 AREL1 MYL6 YARS1 VPS13C TMEM127 WBP2 GRK6 NAP1L1 CLIC1 UPF3B ZNF251 TTC21B HDAC6 MRPS21 NPM1 RP2 UBA3 DAZAP2 DTX2 DCAF1 INO80 RGS14 SEC22A TSG101 PLRG1 RPS4Y1 WRAP53 SLC38A6 GEMIN5 PIK3CG XPC TBC1D9B RETREG3 ZDHHC18 IL13RA1 MLF2 NOP10 PITRM1 TXNDC15 USP16 FXN DENND3 MRPS30 RNF19B RPL9 HABP4 SCYL2 WDFY3 PHF21A KCNN4 SIGLEC9 GLIPR2 ZNF507 CFAP58 PNPLA2 PPIA LILRB5 SEC14L1 TADA1 PRPF39 SSRP1 WAS PDHX TMED4 PUS1 UBXN2B GNAI2 PRKCQ SDCBP TPRG1L ZNF268 NKAP RPL37A SOS2 PELI1 ZAP70 HACD3 MPPE1 SRGN DYNLT1 TMEM237 FAM120AOS TRPC4AP TSPO KIF5B RPS3A NOP58 SNRPD2 ZNF746 MYADM TSSC4 HECW2 PILRA MSRA SACM1L RBMX GRB2 VCPIP1 PAF1 FCGR2A CILK1 P2RX7 FLCN KIF1B PIAS3 ST8SIA1 MMAB ZNF813 RPL36 PDCD11 SIRT7 VAMP8 USP9Y POLR3D USP48 RNF146 LRWD1 MRPS10 SOD1 MYLK3 CYRIB ESF1 SMAGP MOSPD2 DNAJC30 PLCG1 FAM53C USP32 LUC7L3 TCIRG1 PLD4 IMPDH1 TLE4 GOSR2 RARS1 ZNF529 IL1RN EPRS1 TIPE1 KIF1C DCUN1D1 OPA1 ZNF589 PCNX2 MNDA SLC6A6 EXOSC9 CCDC91 RRM2B PIGL SORL1 TALDO1 DHX30 ZNHIT3 RNF111 PCYOX1L RANBP6 DNAJC27 PTBP1 SPI1 PSEN1 RPP38 MRPS2 RIMS3 MOB3A FBXO4 COMMD7 XPNPEP1 HTATSF1 TIMM8A UBL7 VTI1B PIK3CB SDAD1 PI4K2B DCP1B GPX7 SPOP IDS TMX3 TRIM52 TUBB RPL32 IPO9 KCNQ5 SP3 GDI1 CHD9 DDX24 RNF24 TMEM192 EIF2B4 SH3BGRL MTHFS HSD17B11 GBA1 RPUSD4 PORCN RNF26 PIK3CA KCTD2 KIAA0825 DYSF HNRNPDL IFT80 H1-2 TLN1 VPS37C COIL GPBP1L1 ELOVL1 FKBP9 MTMR10 PHTF1 SNX10 PDE12 IFNGR2 SLC25A15 ZSCAN30 RAB5A DLG1 UTP15 DROSHA RPL4 PRKCZ SENP5 RHOA KLHL2 PRKACB STXBP2 C1RL STK40 HNRNPK RIOK1 UBE2G2 MRPL11 MANSC1 MAP2K7 SLC35B4 RASGRP4 MMGT1 RNF125 MIA2 SNU13 KDM6B WDTC1 FANCM FAM131A WDR89 POLR2A NDEL1 SLC38A1 IL1R1 NEU1 SYPL1 PTPRCAP IVNS1ABP FBXW8 ZNF10 ITGB1BP1 RNASEH1 RPS13 TMEM25 ZFYVE16 UBE2B ZNF22 PTP4A1 RGS2 RGL2 GALNT7 PREX1 NMNAT1 STK38L STAT6 FPGS DNAAF10 KCTD20 TMEM115 TBC1D10B SIPA1L1 PRDX2 TSPAN9 OSBPL2 LIG1 TFE3 SDHB IKZF3 NLRX1 ZNF320 GNL3 GLT1D1 PLBD1 DGAT1 RNF121 TREM1 RPSA LRRK2 RECK RAB11A SOCS2 FAM169A MRPS33 FCHO2 NUP188 PRR14L CKAP2 SHISA5 NOLC1 PLEKHO2 VEGFB OXCT1 CEACAM3 OAZ2 SLC44A2 SAMD4B RASA3 MTRES1 KIAA0232 KAT8 OSBPL11 OSGEP IFRD2 EIF3I PRPS2 ELP2 LAPTM4A P2RY13 WIPF2 PSMB3 CDK5RAP1 NOL11 NDUFAF4 UBA2 CSF2RA SBNO2 PPM1A N4BP1 THOC6 NAA20 NCOA2 SERPINA1 EZH1 GSS LILRA6 SRXN1 MEGF9 TBL1X URI1 NEDD9 TERF1 SPRY3 PITPNM1 SLC24A1 RAB35 STAT3 MAGED1 STRN3 RNF145 MDM2 SH3PXD2A PRRC2A YPEL5 MBOAT7 STRADB TRIM25 SH3BP2 CPEB4 PCCB
